Paper: PMC6072735
Source: Rummagene, which extracts columns of genes from supplementary tables. Genes are given as human symbols even where the study used another organism, and not in the table's order.

Column: 41598_2018_29723_MOESM1_ESM.xlsx-All_AS_variants-Unnamed_3
Caption: data presented here, 3 933 AS events in 509 transcripts were documented (Supplementary Table **S1**)  Supplementary Dataset 1
Genes (386): GPD1L, MTSS1, BPIFC, GSE1, IMPA1, SCAMP1, WDR45, PSMC4, HERC4, SLC17A9, ASTE1, AIF1, SUCO, BCL7B, TNFSF10, N4BP1, RHBDD1, TRPV1, DMPK, NLRC3, CUTA, SPIN1, RICTOR, NRCAM, CNOT10, PLCG1, PARP14, SLCO2A1, PLIN5, HCFC2, SASS6, ARL14EP, ZNF235, KRT23, CHCHD1, SDC4, TGM2, APOD, RASAL2, AGAP1, POMK, SRD5A1, GPR132, TRAPPC12, CIZ1, NXPE3, PSMD5, EDEM1, CD302, DESI1, ARHGEF19, PRDM5, DNAH1, ZNF2, DOK1, ACP5, SPG21, YPEL1, NCCRP1, DUS3L, HYLS1, ROGDI, CYP46A1, ETS2, REL, LPAR5, CDCA8, GLYATL3, XCR1, TSTD1, FCGBP, RYK, DBNL, SLC39A7, IPO7, LGALS3BP, NOSIP, GNB1, MDP1, TRAF3IP2, CMKLR1, RCHY1, ADGRF1, GLOD5, GPRC6A, NFATC4, RBM26, SMOC1, CCR10, LSR, TMPO, MFSD2A, FASLG, ZCCHC9, ADNP2, LSM4, PLA2G4C, ZC3H12A, CCN2, MED17, ZNF395, BMAL2, TNFRSF14, LRAT, GLYR1, SAMHD1, NIFK, CIMAP2, CDK12, NEURL3, NCF4, IL17RA, THAP9, SLC27A3, MEF2D, RIOX1, ATM, NKTR, BBS1, ENTPD3, FRAS1, TARDBP, FAM177A1, KCTD7, PLEKHA3, ACSS1, PUS10, COMMD1, HIP1R, ISOC1, ARHGEF12, IL33R, NKAPD1, HS1BP3, MICOS13, FOXI1, FAM151B, MPZL1, IRF2BP2, MRPL21, CERS3, VWA5A, ERN1, C7orf25, QSOX2, ENDOD1, BCAT1, GPR31, DPY19L4, EIF3J, SEMA4A, ACAA1, ZNF217, TP53INP2, MEIS1, ANKIB1, RSPO3, CENPO, IL16, EHHADH, TSEN15, SPOUT1, TRAF3IP3, SYNM, ITGB7, SEMA6D, UQCC1, ABCC10, PDXK, PAPOLA, HRC, EIPR1, THOC6, PDCD10, PARP9, RMDN2, SDE2, MGAT1, GIMAP7, MMP9, TRPM8, ZNF592, SERPINA1, THSD1, RACGAP1, CDC42EP3, HSD17B2, BCAM, CLEC11A, HIVEP3, CD164, LXN, B4GALT5, RRBP1, ALPK1, PWWP2A, GZMA, ZBED1, HBP1, R3HCC1L, AS3MT, MRPL16, HERC3, LYVE1, CCDC69, DHPS, TRABD2A, ELF2, TLR1, DCAF6, HOMEZ, SLC6A13, IGBP1, UBE2D4, MBOAT2, TTC31, TTLL4, HHLA2, CSF1, HK1, RNF115, TCAIM, DAGLB, GIT1, TWF1, ADAMTS2, ALOX12B, RCOR1, AKAP1, IL18RAP, ARHGEF28, APOOL, IL21R, FBXO32, FADD, KMT2C, RBMS3, ARID3B, ZNF397, RAPH1, LTV1, CIRBP, SACK1B, WDR82, DHRS13, PGM2L1, NOTCH2, PRKAB1, USP15, IRGM, ABTB3, UVSSA, LAMTOR3, PRRT3, RWDD3, GMEB1, TAF15, LMO7, SRA1, ZNF618, CAMK2B, DCBLD1, PANK1, MARCHF7, SCARB1, AKT3, DHRS1, AK6, BTBD6, COMMD9, SRSF9, VASP, MROH1, S1PR1, PARP16, FOXRED1, EI24, CDH6, RRAGD, SKA3, IL1R2, UBE2N, DERL2, PSTK, CHMP1A, BHMT, IL12RB2, OSBP, ALOX5, FRRS1, UBR7, GATA3, GZMH, XKR9, ZC3H13, TMPRSS6, GSTO2, KDF1, FASTKD5, CMA1, CDHR5, NDUFAF7, CTDSPL2, ZHX3, ELN, PALM2AKAP2, CIART, CST7, CERS4, ZFP2, FILIP1L, ZC3HAV1L, PIP5K1A, PAICS, SSH2, PLXDC1, EFHD1, PCSK5, BICRAL, CCNL1, TLR8, MRS2, ST3GAL2, PRSS12, CD83, HERPUD1, PTAR1, EIF4G1, CYP4V2, TENT4A, KIF2C, ADORA3, SEC16B, DECR2, KRIT1, SNCAIP, OSCP1, BLNK, CDK16, COL9A1, RFC4, HDAC2, USP42, SLC25A47, TGIF1, SLC39A1, POLG2, ARHGEF1, HOGA1, ABCE1, ASPM, ZC3HAV1, VSIG8, CEP112, EXT1, SYK, S100A3, CHST15, RETREG3, ZNF276, CKAP5, BLM, CIITA, AKR1A1, APOB, EDN1, ERO1B, GLCCI1, SLC36A4, RIPK3, ZNF148, GALC, PRXL2A, NCOA2, SPATA2, GSN, DRAM1, THUMPD2, ZUP1, F2RL1, ORC6, TLR9, AKT1S1, KLHDC2, GRHL1, SRSF6

Column: 41598_2018_29723_MOESM2_ESM.xlsx-Arkusz1-Unnamed_3
Caption: Supplementary Dataset 2
Genes (81): PSMC4, AKT1S1, MAP3K7, PSMD5, SYK, RRAGD, MEGF8, IL1R2, ABTB3, SLC36A4, ALOX12B, CEP112, HRC, DNAH1, LAMTOR3, SAMHD1, PALM2AKAP2, ALPK1, DOK1, ERN1, UBE2N, RIPK3, YPEL1, F2RL1, IL17RA, ERN2, PDXK, CSF1, ASPM, PLCG1, MEF2D, KMT2C, PRKAB1, FASLG, TP53INP2, CCDC22, ITGB7, RBMS3, EIF4G1, EI24, TLR9, IL16, BLM, ETS2, TRPM4, PTGER4, SMOC1, FADD, ATM, GNB1, NFATC4, PLA2G4C, FCGBP, BLNK, RYK, TNFSF10, CCN2, RASAL2, TLR1, TMPRSS6, TLR8, CD40, PIP5K1A, ADAMTS2, ALOX5, EDN1, MMP9, AKT3, GSE1, NLRC3, RAPH1, TRPV1, RCHY1, MAPK14, PRXL2A, LDLRAD4, CAMK2B, RICTOR, IL12RB2, REL, ENDOD1
